Paper: PMC11906705
Source: Rummagene, which extracts columns of genes from supplementary tables. Genes are given as human symbols even where the study used another organism, and not in the table's order.

Column: fcdhc-06-1494128.nxml-Table_1-Gene
Genes (6): ABCG8, DOCK7, HNF1A, IGF2BP2, SYN2, UBE2E2
